Paper: PMC10746608 (part 34 of 37)
Source: Rummagene, which extracts columns of genes from supplementary tables. Genes are given as human symbols even where the study used another organism, and not in the table's order.

Column: 427_2023_709_MOESM3_ESM.xlsx-ChEA_analysis-Unnamed_42
Genes (249): ABCA5, ABCG1, ABCG2, ACMSD, ACOX3, ACSF3, ACSS2, ACTA1, ADAMTS13, ADRB2, AHCY, AK1, AKAP1, AMBRA1, ANKRD50, ARB2A, ARHGAP26, ARID1B, ARID3B, ARL9, ASAP1, ASTN1, ASTN2, ATL1, BAG5, BARD1, BAZ1B, BPI, BRAF, BTAF1, CACNA1C, CACNA1D, CALCB, CAV1, CAV2, CCDC70, CCDC82, CD48, CELA1, CHMP4B, CKB, CKM, CLDN17, CNTN6, COBL, COL11A1, COL22A1, COL6A3, COMMD1, CROCC, CTTN, CUL1, CUX2, CYB5R1, CYP1A1, CYP26A1, CYP26C1, CYP27B1, DCST1, DDC, DLL3, DMRT3, DNAH9, DNAJB9, DOCK2, DPEP3, ECHDC1, EHBP1L1, ENKUR, ERBB4, ETV4, EVC2, FABP5, FAM114A2, FAT4, FBN3, FBXL22, FBXO31, FCHSD2, FGD6, FGF18, FOXJ3, FRMD6, GABRA5, GAK, GALR1, GAPDHS, GDNF, GEMIN7, GNG10, GRIA1, GRIA2, GRIK3, HAS2, HECA, HMGA2, HMMR, HOPX, HSPA13, HSPD1, IFT81, IGF1, IGF2, IGHMBP2, IGSF3, INPP4B, ISG15, ITGA9, ITPR3, JAM3, KDM3A, KIT, KLHDC4, KRIT1, LAP3, LIAS, LIN28B, LMF1, LRIG3, MAOA, MAP3K1, MAP7D2, MARK2, MARK3, MARVELD3, MATN2, MBD2, MBP, MC2R, MED23, METAP2, METTL8, MFAP3, MGAM, MIER3, MMP16, MRPL11, MRPL52, MSRB3, NCAPG, NID2, NINJ1, NKAIN2, NOL4, NOLC1, NOTCH2, NPAS3, NPTX1, NR2F2, NRF1, NRG4, NRXN1, NT5DC2, NTM, NUMB, NUP54, OMA1, OPTC, OR10K1, OTOF, PCDH18, PCDHA1, PCDHB4, PDE4DIP, PDE5A, PDRG1, PDXDC1, PEX7, PHLDB3, PIK3C3, PITRM1, PLA2G2E, PLA2G3, PLAG1, PLEKHH1, PLIN3, POLR1E, PPARD, PPM1D, PPP2CA, PRKCZ, PROM1, PSMB7, PUSL1, RAB3GAP1, RABGAP1L, RABL3, RALY, RANBP17, RELL1, RELT, RHBDD1, RHPN1, RNF144B, RNPC3, RRN3, SAE1, SDAD1, SETBP1, SETMAR, SF3B1, SHC4, SKA2, SLC35D1, SLC41A2, SMO, SMYD2, SNCG, SOCS4, SPATA19, SPATA7, SPTBN5, SRP72, STC2, STK11IP, STXBP6, SURF2, SUSD3, THBS2, TLX3, TMEM114, TMEM132D, TMEM59L, TMEM71, TNKS2, TOE1, TP53BP1, TPH1, TRA2B, TRIM16, TRIM59, TRPM1, TTC21B, TXNRD2, UBE2B, UVRAG, VDAC1, VPS26B, VRK1, WDR62, XPC, ZFAT, ZMYND10, ZNF236, ZNF436, ZNF516, ZNF555, ZNF780B, ZPBP

Column: 427_2023_709_MOESM3_ESM.xlsx-ChEA_analysis-Unnamed_43
Genes (236): ABCG1, ABCG2, ABHD1, ACMSD, ACOX3, ACSF3, ADAMTS13, ADRB2, AK1, AKAP1, ALDH18A1, AMBRA1, ANKRD50, ARHGAP26, ARL9, ART3, ASAP1, ASIP, ATL1, B3GLCT, BAG5, BARD1, BAZ1B, BCAP31, BMPR1B, BRAF, BTAF1, CACNA1C, CACNA1D, CADM2, CALCB, CAV1, CAV2, CBX2, CCDC82, CD48, CDRT4, CELA1, CENPM, CHMP4B, CKB, CLDN17, CRH, CUL1, CUX2, CYB5R1, DDC, DLL3, DMRT3, DNAH9, DNAJA1, DNAJB9, DOCK2, DTD1, ECHDC1, EHBP1L1, EIF2S2, ELF2, EPS15, ERBB4, ETNPPL, ETV4, EYA1, FAM114A2, FANCA, FBXL22, FCHSD2, FGD6, FN3K, FOXJ3, FRMD6, FSTL4, GABRA5, GALR1, GDNF, GEMIN7, GLRA1, GNG4, GPR15, GPRC5A, GPRC5B, GRHL3, GRIA2, HAS2, HECA, HMGA2, HPS5, HSD3B7, HSPA13, HSPD1, IFT81, IGF2, IGHMBP2, IGSF3, IGSF9B, INPP4B, INPP5J, ITGA9, ITGBL1, ITPR3, KDM3A, KIT, KLF4, LAP3, LIAS, LILRA6, LIN28B, LMF1, LRIG3, LRRN3, MAFK, MAP3K1, MAP7D2, MARK2, MATN2, MBD2, MBP, MC2R, MCHR2, METTL8, MIER3, MIIP, MITF, MMP16, MOB4, MRPL11, MRPL52, MTIF2, MVK, NCAPD3, NEK4, NID2, NINJ1, NKAIN2, NOLC1, NOSTRIN, NOTCH2, NPAS3, NPTX1, NR2F2, NRF1, NRG4, NRXN1, NTAN1, NTM, NUMB, NUP54, OMA1, OPCML, OPTC, OR2B11, OTOF, PAX2, PAX3, PCDH18, PDE4DIP, PDE5A, PDE7B, PDRG1, PDXDC1, PEX7, PHLDB3, PIK3C3, PITRM1, PLA2G2E, PLA2G3, PLAG1, PLEKHH1, PLIN3, PLXNA4, POLR1E, PPARD, PPM1D, PRKCZ, PROM1, PSMB7, PTPN4, PUSL1, RALY, RELL1, RHBDD1, RIMKLA, RNF144B, RNPC3, RRN3, RYR1, SDK2, SEMA3D, SERINC3, SF3B1, SHC4, SLC35D1, SLC41A2, SLC43A1, SLC5A1, SLCO1A2, SMAD2, SMO, SMYD2, SOCS4, SPATA19, SPHKAP, STC2, STK11IP, STXBP6, SURF2, SYNJ2, TBXAS1, TCOF1, TEX14, TLX3, TMEM132D, TMEM182, TMEM71, TNFRSF9, TNKS2, TOE1, TRDN, TRIM16, TRIM59, TRPM1, TTC21B, TTC39A, TYRP1, ULBP3, URB2, UVRAG, VDAC1, VPS26B, WASF3, ZMYND10, ZNF436, ZNF516, ZNF780B, ZP2, ZPBP

Column: 427_2023_709_MOESM3_ESM.xlsx-ChEA_analysis-Unnamed_44
Genes (246): ABCA10, ABCG1, ABCG2, ACMSD, ACOX3, ACSF3, ACSS2, ACTA1, ADRB2, AHCY, AK1, AKAP1, AMBRA1, ARB2A, ARHGAP26, ARID1B, ARID3B, ARL9, ASAP1, ASB11, ASIP, ASTN1, ASTN2, ATL1, BARD1, BMPR1B, BPI, BTAF1, CACNA1C, CACNA1D, CADM2, CAGE1, CAV2, CBX2, CCDC70, CD48, CELA1, CHMP4B, CKB, CKM, CLK3, CNTN6, COBL, COL22A1, COL9A3, CPEB3, CRH, CRYM, CTTN, CUL1, CUX2, CYB5R1, CYP26C1, DCST1, DDC, DMRT3, DNAH3, DNAH9, DOCK2, DPEP3, DTD1, EHBP1L1, EPS15, ERBB4, ETV4, EVC2, EYA1, FAM114A2, FANCA, FBN3, FBXL22, FCHSD2, FGD6, FGF18, FRMD6, FSTL4, GAK, GALR1, GDNF, GEMIN7, GGT7, GLRA1, GNG10, GNG4, GP2, GPRC5A, GRHL3, HAS2, HEATR5B, HECA, HMGA2, HMMR, HOPX, HSPA13, HSPD1, IGF1, IGF2, IGHMBP2, IGSF1, IGSF3, INHBC, INPP4B, INPP5J, ITGA9, ITGBL1, ITPR3, JAM3, JRKL, KDM3A, KIF27, KIT, KLF4, KLHDC4, KRIT1, LAP3, LCAT, LHFPL3, LIAS, LRIG3, LRRN3, LTF, MAOA, MAP3K1, MARK2, MARK3, MATN2, MBD2, MBP, MERTK, MIER3, MIIP, MMP16, MRPL11, NCAPG, NDUFB1, NEK4, NINJ1, NKAIN2, NOL4, NOLC1, NOTCH2, NPAS3, NPTX1, NR2F2, NRF1, NT5DC2, NTAN1, NTM, NUP54, OMA1, OPCML, OPTC, OR9A4, PAFAH2, PCDH18, PDE4DIP, PDE7B, PDXDC1, PHF2, PHLDB3, PIK3C3, PITRM1, PLA2G2E, PLA2G3, PLAC1, PLAG1, PLEKHH1, PLIN3, PLXNA4, POLR1E, PPARD, PPM1D, PRKCZ, PROM1, PRR11, PSMB7, PTPN4, RABGAP1L, RALY, RANBP17, RELL1, RELT, RHBDD1, RHPN1, RIMKLA, RNPC3, RSL1D1, RYR1, S100A12, SAE1, SDAD1, SDHAF3, SERINC3, SETBP1, SF3B1, SHC4, SLC25A38, SLC35D1, SLC41A2, SLC43A1, SLC5A1, SMAD2, SMYD2, SNCG, SPATA19, STC2, STK11IP, STXBP6, SUSD3, SYNJ2, SYNM, TAS2R38, TCOF1, TF, TLX3, TMEM132D, TMEM242, TMEM71, TNFRSF9, TNKS2, TOE1, TPH1, TRA2B, TRDN, TRIM59, TRMT61A, TRPM1, TTC21B, TTC39A, TVP23B, UBE2B, UNC93A, UVRAG, VDAC1, VRK1, VWC2, WASF3, WDR62, WNK2, XCR1, XPC, ZNF516, ZNF622, ZP2, ZPBP, ZZEF1

Column: 427_2023_709_MOESM3_ESM.xlsx-ChEA_analysis-Unnamed_45
Genes (248): ABCA5, ABCG1, ABCG2, ABHD1, ACMSD, ACOX2, ACOX3, ACSF3, ACSS2, ACTA1, ADAMTS13, ADRB2, AHCY, AK1, AKAP1, ALDH18A1, AMBRA1, ANKRD50, ARHGAP26, ARID3B, ARL9, ASTN1, ASTN2, BAG5, BARD1, BAZ1B, BRAF, BTAF1, CACNA1C, CACNA1D, CAGE1, CAV1, CAV2, CBX2, CCDC82, CD48, CELA1, CKB, CKM, CLK3, CNTN6, COL11A1, CPEB3, CRYM, CTTN, CUL1, CYB5R1, CYP27B1, DDC, DMRT3, DNAH9, DNAJB9, DOCK2, DPEP3, EHBP1L1, EIF2S2, ELF2, EPS15, ERBB4, ETV4, EYA1, FABP5, FAM114A2, FANCA, FBN3, FN3K, FOXJ3, FSTL4, GABRA5, GCNT7, GGT6, GLRA1, GNG4, GP2, GPRC5A, GPRC5B, GRHL3, GRIA1, HAS2, HECA, HIPK2, HMGA2, HOPX, HSD3B7, HSPA13, IFT81, IGF1, IGF2, IGHMBP2, IGSF3, IGSF9B, INHBC, INPP5J, ISG15, ITPR3, JAM3, KDM3A, KLF4, KLHDC4, LAP3, LATS2, LCAT, LHFPL3, LIAS, LMF1, LRIG3, LRRN3, LSM3, LTF, MAOA, MAP3K1, MAPK10, MARK2, MARK3, MARVELD3, MATN2, MBP, MC1R, MC2R, MED23, METAP2, METTL8, MGAM, MIER3, MIIP, MOB4, MORC1, MSRB3, MTIF2, MVK, NCAPG, NID2, NINJ1, NKAIN2, NOCT, NOLC1, NOTCH2, NPAS3, NR2F2, NRF1, NRXN1, NT5DC2, NTAN1, NTM, NUMB, NUP54, OMA1, OPCML, OPTC, OR10K1, OTOF, PAFAH2, PARP12, PAX2, PCDH18, PCDHA1, PDE4DIP, PDE5A, PDE7B, PDXDC1, PHLDB3, PIK3C3, PITRM1, PJA2, PLA2G2E, PLAG1, PLXNA4, PMEL, PML, POLR1E, PPARD, PPM1D, PPP2CA, PRKCZ, PROM1, PRR11, PSMB7, PTPRS, PUSL1, RABGAP1L, RABL3, RALY, RANBP17, RELL1, RELT, RFTN2, RHBDD1, RNF144B, RNPC3, RRN3, RTP3, S100A12, SDAD1, SDK2, SEMA3D, SERINC3, SF3B1, SHC4, SKA2, SKI, SLC35D1, SLC41A2, SLC43A1, SLC5A1, SLC5A4, SMAD2, SMG1, SMYD2, SNCG, SOCS4, SPATA7, SPINT1, STC2, STK11IP, STXBP6, SURF2, SYNJ2, TBXAS1, TEX14, TFCP2L1, TLX3, TMEM132D, TMEM71, TNFRSF9, TNKS2, TOE1, TP53BP1, TPH1, TRA2B, TRAPPC8, TRDN, TRIM16, TRPM1, TTC21B, TXNRD2, TYRP1, UBE2B, VPS26B, VWC2, WDR62, WNK2, XCR1, XPC, ZNF236, ZNF286A, ZNF516, ZP2, ZZEF1

Column: 427_2023_709_MOESM3_ESM.xlsx-ChEA_analysis-Unnamed_46
Genes (243): ABCA5, ABCG1, ABCG2, ABHD1, ACMSD, ACOX3, ACSS2, ADAMTS13, ADRB2, AHCY, AK1, AKAP1, AMACR, AMBRA1, ARHGAP26, ART3, ASTN1, ATL1, BARD1, BMPR1B, BRAF, BTAF1, CACNA1C, CACNA1D, CADM2, CAGE1, CALCB, CAV1, CAV2, CBX2, CCDC70, CCDC82, CD48, CDRT4, CELA1, CHMP4B, CKB, CKM, CLK3, COL6A3, CTTN, CUX2, CYB5R1, CYP27B1, DCST1, DDC, DMRT3, DNAJB9, DOCK2, DPEP3, DTD1, EIF2S2, ELF2, ERBB4, EYA1, FABP5, FAM114A2, FANCA, FANCB, FBN3, FBXL22, FBXO31, FCHSD2, FGD6, FGF13, FMO3, FN3K, FOXJ3, FSTL4, GCNT7, GDNF, GEMIN7, GGT6, GNG10, GNG4, GPRC5B, GRHL3, GRIA2, GRIK2, HAS2, HECA, HMGA2, HMMR, HOPX, HS3ST4, HSD3B7, HSPA13, HSPD1, HSPE1, IFT81, IGF1, IGF2, IGHMBP2, IGSF3, INPP4B, INPP5J, ISG15, ITGA9, ITPR3, KDM3A, KLF4, KRIT1, LAP3, LCAT, LIAS, LILRA6, LIN28B, LRIG3, LRP1B, LRRC36, LRRN3, LSM3, MAFK, MAOA, MAOB, MAP3K1, MAPK10, MARK2, MARK3, MARVELD3, MATN2, MBD2, MBP, MC1R, MED23, MERTK, METTL8, MGAM, MIIP, MRPL11, MSRB3, MTIF2, NCAPG, NDUFB1, NINJ1, NKAIN2, NOL4, NOLC1, NOTCH2, NPAS3, NPTX1, NR2F2, NRF1, NRXN1, OMA1, OPCML, OPTC, OR10K1, OTOF, PAFAH2, PARP12, PCDH18, PCDHA1, PDE4DIP, PDXDC1, PHF20, PHLDB3, PIK3C3, PITRM1, PJA2, PKD1L1, PLAG1, PLEKHH1, PLEKHM3, PLIN3, PML, POLR1E, PPARD, PPFIBP1, PPM1D, PPP2CA, PRKCZ, PROM1, PRR11, PSMB7, PTPN4, PUSL1, RABGAP1L, RALY, RELL1, RELT, RHBDD1, RHPN1, RIMKLA, RNF144B, RNPC3, RRN3, SAE1, SDAD1, SDK2, SEC24A, SEMA3D, SETBP1, SKI, SLC25A38, SLC35D1, SLC41A2, SLC43A1, SMAD2, SMYD2, SNCG, SOCS4, SPATA19, SPATA7, SRP72, STC2, STK11IP, SUSD3, SYNJ2, TAOK1, TAS2R38, TCOF1, TH, TMEM132D, TMEM71, TNFRSF9, TNKS2, TOE1, TP53BP1, TPH1, TRA2B, TRAPPC8, TRIM16, TRIM59, TRPM1, TTC21B, TXNRD2, TYRP1, UBE2B, UMOD, UVRAG, VDAC1, VPS26B, VRK1, WDR62, XCR1, ZC3H3, ZFYVE19, ZNF236, ZNF555, ZNF622, ZPBP, ZZEF1

Column: 427_2023_709_MOESM3_ESM.xlsx-ChEA_analysis-Unnamed_47
Genes (233): ABCA5, ABCB10, ABCG1, ABCG2, ABHD1, ACMSD, ACOX2, ACOX3, ACSS2, ADAMTS13, ADRB2, AKAP1, ARHGAP26, ARID3B, ART3, ASAP1, ASTN1, ASTN2, ATL1, B3GLCT, BAG5, BMPR1B, BPI, BRAF, BTAF1, CACNA1C, CACNA1D, CADM2, CALCB, CAV1, CAV2, CBX2, CCDC82, CD27, CD48, CELA1, CKB, CLK3, CNTN6, COL6A3, COX4I1, CRH, CRYM, CUL1, CYB5R1, CYP26A1, DCST1, DDC, DLL3, DOCK2, DPEP3, DTD1, EHBP1L1, EIF2S2, ELF2, EPS15, ERBB4, EYA1, FBXL22, FBXO31, FCHSD2, FER, FGD6, FN3K, FOXJ3, FSTL4, GABRA5, GEMIN7, GGT7, GLRA1, GPRC5A, GRHL3, GRIA1, GRIA2, HAS2, HIPK2, HMGA2, HMMR, HOPX, HPS5, HS3ST4, HSPA13, IGF1, IGF2, IGHMBP2, IGSF1, IGSF3, INHBC, INPP5J, ISG15, ITGA9, ITGBL1, ITPR3, JAM3, KLF4, KLHDC4, LAP3, LHFPL3, LIN28B, LRIG3, LRP1B, LRRC32, LRRN3, LSM3, MAOB, MAP3K1, MAPK10, MARK2, MARK3, MBP, MCF2, MERTK, METAP2, METTL8, MFAP3, MIER3, MIIP, MMP16, MORC1, MRPL11, MTIF2, NCAPG, NEK4, NID2, NINJ1, NKAIN2, NOLC1, NOTCH2, NPTX1, NR2F2, NRF1, NRXN1, NT5DC2, NTAN1, NTM, NUMB, OMA1, OPCML, OR10K1, OTOF, PAFAH2, PARP12, PCDH18, PCDHA1, PDE4DIP, PDE5A, PDXDC1, PEX7, PHLDB3, PIK3C3, PITRM1, PKD1L1, PLA2G2E, PLAC1, PLAG1, PLEKHM3, PML, PPARD, PPM1D, PPP2CA, PRKCZ, PROM1, PUSL1, RAB3GAP1, RABGAP1L, RALY, RANBP17, RBM11, RELT, RFTN2, RHBDD1, RHPN1, RIMKLA, RNF103, RNF144B, SAE1, SDAD1, SEMA3D, SF3B1, SHC4, SIAE, SKI, SLC25A38, SLC35D1, SLC35F5, SLC41A2, SLC43A1, SLC5A1, SMAD2, SMYD2, SOCS4, SPATA19, SPATA7, SPHKAP, SRP72, STC2, STK11IP, STXBP6, SUSD3, SYNJ2, SYNM, TAS2R16, TCOF1, THBS2, TMEM132D, TMEM59L, TMEM71, TNFRSF9, TNKS2, TOE1, TP53BP1, TRA2B, TRDN, TRIM16, TRIM59, TRPM1, TTC21B, TTC39A, TUBGCP5, TXNRD2, UBE2B, UBXN10, UMOD, UVRAG, VDAC1, VPS26B, WASF3, WNK2, XCR1, ZFAT, ZNF555, ZNF622, ZP2

Column: 427_2023_709_MOESM3_ESM.xlsx-ChEA_analysis-Unnamed_48
Genes (239): ABCA5, ABCB10, ABCG1, ABCG2, ABHD1, ACMSD, ACOX3, ADAMTS13, ADRB2, AHCY, AK1, AKAP1, ALDH16A1, AMACR, ANKRD50, ARB2A, ARHGAP26, ARID3B, ARL9, ART3, ASAP1, ASIP, ASTN1, ASTN2, BARD1, BRAF, C8B, CACNA1C, CACNA1D, CADM2, CAV1, CBX2, CCDC70, CDRT4, CELA1, CHD7, CHMP4B, CKB, CKM, CLDN17, CLK3, CNTN6, COL11A1, COMMD1, CROCC, CRYM, CUL1, CYB5R1, CYP1A2, CYP26A1, CYP26C1, DDC, DMRT3, DNAH9, DNAJB9, DOCK2, DPEP3, DTD1, EIF2S2, EPS15, ERBB4, EYA1, FAM114A2, FAM131B, FANCB, FBXL22, FBXO31, FER, FGD6, FGF18, FMO3, FOXJ3, FRMD6, GALR1, GEMIN7, GGT6, GGT7, GNG10, GNG4, GPR15, GRHL3, GRIA1, GRIA2, HAS2, HIPK2, HMGA2, HMMR, HOPX, HPS5, HS3ST4, HSD3B7, HSPD1, HSPE1, IGF1, IGF2, IGSF3, INHBC, ISG15, ITGA9, ITPR3, JAM3, KDM3A, KLF4, KRIT1, LIN28B, LMF1, LRIG3, LRP1B, LRRN3, LSM3, LTF, MAFK, MAOA, MAOB, MAP3K1, MAPK10, MARK2, MATN2, MBD2, MBP, MC1R, MC2R, MCF2, MCHR2, MED23, MERTK, METAP2, METTL8, MFAP3, MIER3, MIIP, MORC1, MRPL11, MTIF2, MVK, NEK4, NID2, NINJ1, NKAIN2, NOCT, NOL4, NOLC1, NOTCH2, NPAS3, NPTX1, NR2F2, NRF1, NRG4, NTAN1, NTM, NUP54, OMA1, OPCML, OR10K1, OTOF, PAFAH2, PARVG, PCDH18, PCDHA1, PDE4DIP, PDE5A, PDXDC1, PEX7, PITRM1, PLA2G2E, PLA2G3, PLAC1, PLAG1, PLEKHH1, PLXNA4, PPARD, PPFIBP1, PPM1D, PPP2CA, PRKAG1, PRKCZ, PROM1, PSMB7, PTPRS, RAB3GAP1, RABGAP1L, RALY, RANBP17, REEP1, RELT, RHBDD1, RHPN1, RIMKLA, RNPC3, RSL1D1, S100A12, SDAD1, SDK2, SEC24A, SEMA3D, SETBP1, SF3B1, SHC4, SIAE, SKA2, SLC25A38, SLC35D1, SLC35F5, SLC41A2, SLC43A1, SLC5A1, SMAD2, SMO, SMYD2, SNCG, SOCS4, SPTBN5, STC2, SURF2, SUSD3, SYNJ2, SYNM, TBXAS1, THBS2, TMEM114, TMEM132D, TNFRSF9, TNKS2, TOE1, TRA2B, TRIM16, TRPM1, TTC21B, TTC39A, UBE2B, UVRAG, VDAC1, VPS26B, WASF3, WDR62, ZFAT, ZNF555, ZP2, ZZEF1

Column: 427_2023_709_MOESM3_ESM.xlsx-ChEA_analysis-Unnamed_49
Genes (237): ABCA5, ABCB10, ABCG2, ABHD1, ACMSD, ACOX3, ACSF3, ACSS2, ADAMTS13, ADRB2, AHCY, AK1, AKAP1, ALDH18A1, AMBRA1, ANKRD50, ARHGAP26, ARID3B, ASAP1, ASB11, ASTN1, ASTN2, ATL1, B3GLCT, BAG5, BARD1, BAZ1B, BPI, BRAF, CACNA1C, CACNA1D, CADM2, CAV1, CAV2, CBX2, CCDC70, CELA1, CENPM, CETN3, CKB, CKM, CLDN17, CLK3, CNTN6, CPEB3, CROCC, CUL1, CXCL10, CYB5R1, CYP26A1, CYP27B1, DCST1, DDC, DLL3, DNAH9, DNAJB9, DOCK2, DPEP3, DTD1, ECHDC1, EIF2S2, EPS15, ERBB4, FABP5, FAM114A2, FANCA, FANCB, FBXL22, FBXO31, FER, FGD6, FGF18, FMO3, FN3K, FOXJ3, FRMD6, FSTL4, GABRA5, GALR1, GDNF, GGT7, GNG10, GNG4, GP2, GRHL3, GRIA1, GRIA2, GRIK3, HAS2, HECA, HEPACAM2, HIPK2, HMGA2, HPS5, HS3ST4, HSD3B7, HSPD1, IGF1, IGF2, IGSF1, IGSF3, INHBC, ISG15, ITGA9, JAM3, KDM3A, KITLG, KLF4, KLHDC4, LHFPL3, LIAS, LIMD1, LIN28B, LRIG3, LRRC32, LRRN3, LSM3, MAFK, MAP3K1, MARK2, MARK3, MATN2, MBD2, MBP, MC1R, MERTK, METTL8, MGAM, MIER3, MIIP, MORC1, MTIF2, MYO9A, NEK4, NID2, NKAIN2, NOCT, NOL4, NOLC1, NPAS3, NPTX1, NR2F2, NRF1, NRG4, NRXN1, NT5DC2, NTAN1, NUMB, NUP54, OMA1, OPTC, PAFAH2, PARP12, PDE7B, PDXDC1, PHF20, PITRM1, PKD1L1, PLA2G2E, PLAC1, PLEKHH1, PLXNA4, PML, PPARD, PPFIBP1, PPM1D, PPP2CA, PRKCZ, PROM1, PRR11, PSMB7, PTPN4, PUSL1, RABGAP1L, RALY, RANBP17, RELT, RFTN2, RHBDD1, RIMKLA, RNF103, RNF144B, RNPC3, RRN3, SDK2, SEMA3D, SETBP1, SF3B1, SHC4, SKA2, SKI, SLC25A38, SLC35D1, SLC41A2, SLC43A1, SLC5A4, SMAD2, SMYD2, SPHKAP, SRP72, STC2, STK11IP, STXBP6, SUSD3, SYNJ2, TAOK1, TBXAS1, TCOF1, TH, THBS2, TMEM114, TMEM132D, TMEM59L, TNFRSF9, TNKS2, TOE1, TP53BP1, TPH1, TRA2B, TRPM1, TTC39A, TXNRD2, TYRP1, UBE2B, UVRAG, VDAC1, VPS26B, VWC2, WASF3, WDR62, WNK2, XCR1, XPC, ZFAT, ZMYND10, ZNF286A, ZNF555

Column: 427_2023_709_MOESM3_ESM.xlsx-ChEA_analysis-Unnamed_50
Genes (228): ABCA5, ABCG1, ACMSD, ACOX3, ACSF3, ADRB2, AHCY, AK1, AKAP1, ALDH16A1, ALDH18A1, AMACR, AMBRA1, ANKRD50, ARB2A, ARHGAP26, ARID3B, ASAP1, ASIP, ASTN2, BARD1, BTAF1, CACNA1C, CACNA1D, CALCB, CAV1, CBX2, CCDC70, CD27, CDRT4, CELA1, CKB, CKM, CLK3, COL11A1, COL22A1, CPEB3, CRYM, CUL1, CUX2, CYB5R1, CYP1A2, CYP27B1, DCST1, DDC, DMRT3, DNAJA1, DOCK2, DTD1, ECHDC1, EPS15, EYA1, FAF1, FAM114A2, FANCA, FAT4, FBN3, FBXO31, FGD6, FGF13, FMO3, FOXJ3, FSTL4, GABRA5, GALR1, GCNT7, GDNF, GGT7, GLRA1, GNG10, GNG4, GP2, GPR15, GRIA1, GRIK2, GRIK3, HECA, HMGA2, HOPX, HPS5, HSD3B7, HSPD1, HSPE1, IGF1, IGHMBP2, IGSF9B, INHBC, INPP5J, ISG15, ITPR3, JAM3, KDM3A, KITLG, KLF4, KLHDC4, LAMC2, LIAS, LIMD1, LIN28B, LRIG3, LRP1B, LSM3, LYST, MAFK, MAPK10, MARK2, MARK3, MARVELD3, MBP, MC1R, MC2R, MCF2, MCHR2, METTL8, MGAM, MIER3, MIIP, MOB4, MORC1, MRPL11, MSRB3, NID2, NKAIN2, NOL4, NOLC1, NPAS3, NPTX1, NR2F2, NRF1, NRXN1, NT5DC2, NTAN1, NTM, NUMB, OMA1, OPCML, OR10K1, OTOF, PAFAH2, PARP12, PARVG, PCDH18, PCDHA1, PDE4DIP, PDE5A, PEX7, PIK3C3, PITRM1, PJA2, PKD1L1, PLA2G2E, PLA2G3, PLEKHH1, PLXNA4, PPARD, PPM1D, PPP2CA, PRKCZ, PROM1, PRR11, PSMB7, PUSL1, RAB3GAP1, RABGAP1L, RALY, RANBP17, RELT, RHBDD1, RHPN1, RIMKLA, RYR1, SAE1, SDAD1, SDK2, SEC24A, SEMA3D, SERINC3, SF3B1, SKI, SLC25A38, SLC35D1, SLC41A2, SLC43A1, SLC5A4, SMAD2, SMYD2, SNCG, SOCS4, SPATA7, SPHKAP, SPMAP2L, STC2, STK11IP, SURF2, SUSD3, SYNJ2, TAOK1, TBXAS1, TCOF1, THBS2, TLX3, TMEM114, TMEM132D, TMEM242, TNFRSF9, TNKS2, TOE1, TP53BP1, TRA2B, TRIM16, TRPM1, TTC21B, TTC39A, TUBGCP5, TXNRD2, TYRP1, UBE2B, UBXN10, UVRAG, VPS26B, VWC2, WASF3, WDR62, WNK2, XPC, ZFAT, ZNF622, ZZEF1

Column: 427_2023_709_MOESM3_ESM.xlsx-ChEA_analysis-Unnamed_51
Genes (236): ABCA5, ABCB10, ABCG1, ACMSD, ACOX3, ACSF3, ADRB2, AK1, AKAP1, ALDH16A1, ALDH18A1, ALK, AMACR, ANKRD50, ANKS4B, ARB2A, ARHGAP26, ARID3B, ART3, ASAP1, ATL1, BARD1, BCAP31, BMPR1B, BTAF1, CACNA1C, CACNA1D, CADM2, CALCB, CAV1, CBX2, CDRT4, CKM, CLK3, CNTN6, COL6A3, COL9A3, CROCC, CUL1, CUX2, CXCL10, CYB5R1, CYP1A2, CYP26A1, DCST1, DDC, DLL3, DMRT3, DNAH9, DOCK2, DTD1, EEA1, EIF2S2, EMC2, EPS15, ERBB4, EVC2, EYA1, FAM114A2, FBXL22, FBXO31, FER, FGD6, FGF13, FGF18, FMO3, FN3K, FOXJ3, FRMD6, FSTL4, GALR1, GCNT7, GGT7, GNG10, GRHL3, GRIA1, GRIA2, GRIK3, HECA, HIPK2, HMGA2, HMMR, HSD3B7, HSPA13, HSPD1, IGF1, IGHMBP2, IGSF3, INHBC, INPP5J, ITGA9, ITGBL1, ITPR3, JAM3, JRKL, KLF4, KLHDC4, KRIT1, LHFPL3, LIAS, LMF1, LRIG3, LRP1B, LRRC32, LRRN3, MAFK, MAOA, MAOB, MAP3K1, MARK2, MARVELD3, MBD2, MBP, MC1R, MERTK, METAP2, METTL8, MGAM, MIER3, MIIP, MORC1, MSRB3, MYO9A, NCAPD3, NCAPG, NEK4, NID2, NKAIN2, NOL4, NOLC1, NOSTRIN, NOTCH2, NPAS3, NPTX1, NR2F2, NRF1, NRXN1, NTAN1, NTM, OMA1, OPCML, PAFAH2, PARP12, PARVG, PCDH18, PCSK5, PDE4DIP, PDE7B, PKD1L1, PLA2G2E, PLA2G3, PLEKHH1, PLEKHM3, PLXNA4, PML, PPFIBP1, PPM1D, PPP2CA, PRKCZ, PROM1, PSMB7, PTPN4, PTPRR, PUSL1, RAB3GAP1, RABGAP1L, RABL3, RALY, RANBP17, REEP1, RFTN2, RHBDD1, RHPN1, RIMKLA, RNF144B, RNPC3, RRN3, RSL1D1, RYR1, SAE1, SDAD1, SEC24A, SERINC3, SF3B1, SHC4, SKI, SLC25A38, SLC35D1, SLC41A2, SLC43A1, SLC5A1, SLC5A4, SMAD2, SMYD2, SNCG, SOCS4, SPATA7, SPHKAP, SRP72, STC2, STK11IP, STXBP6, SURF2, SYNJ2, TBXAS1, TCOF1, THBS2, TLX3, TMEM114, TMEM132D, TMEM182, TMEM59L, TNFRSF9, TNKS2, TOE1, TRA2B, TRAPPC8, TRPM1, TRPV6, TTC21B, TTC39A, TXNRD2, UBE2B, UVRAG, VDAC1, WASF3, WDR62, WNK2, XCR1, XPC, ZFAT, ZMYND10, ZNF286A, ZNF555, ZP2, ZZEF1

Column: 427_2023_709_MOESM3_ESM.xlsx-ChEA_analysis-Unnamed_52
Genes (235): ABCB10, ABCG2, ABHD1, ACMSD, ACSF3, ADRB2, AK1, AKAP1, ALDH18A1, AMACR, AMBRA1, ANKS4B, ARHGAP26, ARID3B, ART3, ASAP1, ASB11, BAG5, BARD1, BCAP31, BRAF, BRCA1, BTAF1, CACNA1C, CACNA1D, CADM2, CAV1, CAV2, CBX2, CCDC70, CDRT4, CELA1, CENPM, CKB, CKM, CLK3, CNTN6, COL9A3, CROCC, CRYM, CUL1, CYB5R1, CYP26A1, CYP27B1, DDC, DLL3, DMRT3, DNAJA1, DNAJB9, DOCK2, DTD1, ECHDC1, EIF2S2, EPS15, ERBB4, EVC2, EYA1, FABP5, FAM114A2, FAM131B, FANCA, FANCB, FBXO31, FER, FGD6, FGF13, FGF18, FN3K, FOXJ3, GALR1, GDNF, GGT6, GGT7, GRHL3, HAS2, HECA, HIPK2, HMGA2, HMMR, HPS5, HS3ST4, HSPA13, HSPD1, HSPE1, IGF1, IGF2, ISG15, ITGA9, ITPR3, JAM3, JPH3, KDM3A, KITLG, KLF4, KLHDC4, KRIT1, LAMC2, LIAS, LIN28B, LINGO2, LMF1, LRIG3, LRP1B, LRRN3, LSM3, MAFK, MAOA, MAP3K1, MARK2, MARK3, MARVELD3, MATN2, MBD2, MBP, MC1R, MCF2, MCHR2, MERTK, METAP2, METTL8, MGAM, MIER3, MIIP, MOB4, MRPL11, MSRB3, MTIF2, NCAPD3, NCAPG, NDUFB1, NEK4, NID2, NKAIN2, NOL4, NOLC1, NOSTRIN, NOTCH2, NPAS3, NPTX1, NR2F2, NRF1, NT5DC2, NTAN1, OMA1, OPCML, PAFAH2, PARVG, PCDH18, PCSK5, PDE4DIP, PDE7B, PDXDC1, PEX7, PHF2, PHF20, PITRM1, PLA2G2E, PLA2G3, PLAC1, PLAC8L1, PLEKHH1, PLEKHM3, PLXNA4, PML, PPARD, PPM1D, PRKAG3, PRKCZ, PRR11, PTPN4, PTPRR, PTPRS, PUSL1, RABGAP1L, RANBP17, RELL1, RELT, RFTN2, RHBDD1, RIMKLA, RNF103, RTP3, S100A12, SAE1, SDK2, SEC24A, SEMA3D, SERINC3, SF3B1, SKA2, SKI, SLC25A38, SLC41A2, SLC43A1, SLCO1A2, SMAD2, SMYD2, SPATA19, SPATA7, SPHKAP, SRP72, STC2, STK11IP, SUSD3, SYNJ2, TBXAS1, TCOF1, TFCP2L1, THBS2, TLX3, TMEM114, TMEM132D, TMEM71, TNFRSF9, TOE1, TPH1, TRA2B, TRIM59, TRPM1, TTC21B, TTC39A, TYRP1, UBE2B, UMOD, UVRAG, VDAC1, VPS26B, WASF3, WNK2, XCR1, XPC, ZFAT, ZNF286A, ZNF622, ZZEF1

Column: 427_2023_709_MOESM3_ESM.xlsx-ChEA_analysis-Unnamed_53
Genes (228): ABCA10, ABCA5, ABCB10, ABCG2, ACMSD, ACSF3, ACSS2, ADAMTS13, ADRB2, AHCY, AK1, AKAP1, ALDH16A1, ALDH18A1, AMACR, AMBRA1, ANKRD50, ARID3B, ART3, ASAP1, ASB11, ATL1, BAG5, BARD1, BMPR1B, BTAF1, CACNA1D, CADM2, CAV1, CAV2, CBX2, CCDC70, CELA1, CLK3, COL14A1, COL22A1, COL9A3, CPEB3, CROCC, CUX2, CYB5R1, CYP1A1, CYP26A1, DDC, DLL3, DMRT3, DNAH9, DNAJA1, DNAJB9, DOCK2, DTD1, DUSP19, ECHDC1, EIF2S2, EPS15, EYA1, FABP5, FAM131B, FANCA, FAT4, FBXL22, FBXO31, FGF18, FMO3, FOXJ3, FSTL4, GABRA5, GALR1, GDNF, GGT7, GNG10, GNG4, GP2, GPR15, GRHL3, GRIA1, GRIA2, GRIK2, HAS2, HIPK2, HMGA2, HMMR, HOPX, HS3ST4, HSD3B7, HSPA13, HSPD1, HSPE1, IGF1, IGF2, IGHMBP2, IGSF9B, INPP5J, ISG15, ITGA9, ITPR3, JAM3, JRKL, KDM3A, KLF4, KRIT1, LAMC3, LHFPL3, LIN28B, LINGO2, LMF1, LRIG3, LRP1B, LSM3, MAFK, MAP3K1, MAPK10, MARK2, MARVELD3, MATN2, MBP, MC1R, MC4R, MCHR2, MERTK, METTL8, MGAM, MIER3, MIIP, MRPL11, MSRB3, MYO15A, MYO9A, NDUFB1, NEK4, NID2, NKAIN2, NOL4, NOSTRIN, NPAS3, NPTX1, NR2F2, NRF1, NRXN1, NTAN1, NTM, OMA1, OPCML, PAFAH2, PARP12, PARVG, PCDH18, PDE4DIP, PHF20, PHLDB3, PITRM1, PLA2G2E, PLA2G3, PLAC1, PLEKHH1, PLEKHM3, PML, POMC, PPARD, PPFIBP1, PPM1D, PPP2CA, PRKCZ, PROM1, PTPN4, PTPRR, PUSL1, RAB3GAP1, RABGAP1L, RALY, RANBP17, RBM11, REEP1, RELT, RFTN2, RHBDD1, RNF103, ROBO1, RRN3, RSL1D1, S100A12, SDK2, SEC24A, SERINC3, SF3B1, SIAE, SKA2, SKI, SLC25A38, SLC41A2, SLC43A1, SLC5A1, SLC5A4, SMYD2, SNCG, SPATA7, SPHKAP, STC2, STXBP6, SURF2, SUSD3, TAOK1, TBXAS1, TLX3, TMEM114, TMEM132D, TMEM182, TMEM71, TNFRSF9, TNKS2, TOE1, TRA2B, TRAPPC8, TRPM1, TTC21B, TTC39A, TUBGCP5, UBE2B, UVRAG, VDAC1, VPS26B, VWC2, WASF3, WDR62, WNK2, XCR1, XPC, XPO6

Column: 427_2023_709_MOESM3_ESM.xlsx-ChEA_analysis-Unnamed_54
Genes (211): ABCB10, ACMSD, ACSF3, ADRB2, AHCY, AKAP1, ALK, AMACR, AMBRA1, ANKRD50, ANKS4B, ARHGAP26, ARID3B, ASAP1, BARD1, BMPR1B, BRAF, BTAF1, CACNA1C, CACNA1D, CALCB, CAV1, CAV2, CCDC70, CCDC82, CDRT4, CENPE, CENPM, CKB, CKM, CLK3, COX4I1, CPEB3, CROCC, CRYM, CUL1, CUX2, CYP1A1, CYP1A2, CYP26A1, CYP27B1, DCST1, DDC, DMRT3, DNAH9, DNAJA1, DNAJB9, DTD1, ECHDC1, EEA1, EVC2, EYA1, FABP5, FAF1, FAM114A2, FAM131B, FANCA, FANCB, FAT4, FBXL22, FBXO31, FER, FGF18, FMO3, FN3K, FOXJ3, FSTL4, GALR1, GDNF, GGT6, GGT7, GLRA1, GNG10, GNG4, GP2, GRHL3, GRIA1, GRIA2, GRIK2, HAS2, HIPK2, HMGA2, HMMR, HOPX, HPS5, HSPD1, HSPE1, IGF1, IGF2, IGHMBP2, INHBC, ISG15, ITGA9, JAM3, KITLG, KLF4, KLHDC4, LAMC2, LIMD1, LIN28B, LMF1, LRIG3, LRRN3, LSM3, MAFK, MAP3K1, MARK3, MATN2, MBD2, MBP, MC1R, MC2R, MCF2, MERTK, METAP2, METTL8, MGAM, MIER3, MIIP, MMP16, MORC1, MRPL11, MTIF2, MVK, NCAPD3, NCAPG, NDUFB1, NEK4, NID2, NKAIN2, NOCT, NPAS3, NPTX1, NR2F2, NRF1, NRXN1, NTAN1, OMA1, OPCML, OTOF, PAFAH2, PARP12, PARVG, PCDH18, PCDHA1, PDE4DIP, PDE7B, PHF20, PITRM1, PLA2G3, PLAC8L1, PLEKHH1, PPFIBP1, PPP2CA, PROM1, PRX, PSMB7, RABGAP1L, RALY, RANBP17, REEP1, RELT, RET, RFTN2, RHBDD1, RHPN1, RIMKLA, RRN3, RSL1D1, S100A12, SDK2, SERINC3, SF3B1, SKI, SLC22A15, SLC25A38, SLC35D1, SLC5A4, SLCO1A2, SMAD2, SMYD2, SNCG, SPATA7, SPHKAP, STK11IP, STXBP6, SUSD3, SYNJ2, TBXAS1, TFCP2L1, TLX3, TMEM114, TMEM132D, TMEM242, TNFRSF9, TNKS2, TOE1, TP53BP1, TRA2B, TRPM1, TTC21B, TXNRD2, TYRP1, UBE2B, UBXN10, UVRAG, VPS26B, VWC2, WASF3, ZFAT, ZNF622

Column: 427_2023_709_MOESM3_ESM.xlsx-ChEA_analysis-Unnamed_55
Genes (208): ABCA5, ABCB10, ACMSD, ACSF3, ADAMTS13, ADRB2, AKAP1, ALDH18A1, AMACR, ARB2A, ARHGAP26, ARID3B, ART3, BARD1, BCAP31, BTAF1, C8B, CACNA1C, CACNA1D, CALCB, CAV1, CAV2, CBX2, CCDC70, CD27, CELA1, CENPE, CENPM, CKB, CLK3, CNTN6, COL22A1, COL9A3, CPEB3, CROCC, CUL1, CUX2, CXCL10, CYB5R1, CYP1A1, CYP26A1, DCST1, DDC, DLL3, DNAJA1, DNAJB9, DTD1, DUSP19, EIF2S2, EPS15, ERBB4, EYA1, FABP5, FAF1, FAM114A2, FANCA, FAT4, FBXL22, FBXO31, FER, FGD6, FGF18, FMO3, FOXJ3, FSTL4, GABRA5, GALR1, GCNT7, GDNF, GP2, GRHL3, GRIA1, HAS2, HMGA2, HOPX, HS3ST4, HSD3B7, HSPD1, HSPE1, IGF1, IGSF1, IGSF3, IGSF9B, INHBC, ISG15, JAM3, KDM3A, KLF4, KLHDC4, LIAS, LIN28B, LMF1, LRIG3, LRP1B, LRRC32, LRRN3, LSM3, LYST, MAP3K1, MARK2, MARK3, MARVELD3, MATN2, MBD2, MBP, MC1R, MC2R, MC4R, MERTK, MFAP3, MGAM, MIIP, MORC1, MSRB3, MTIF2, MYO9A, NEK4, NID2, NKAIN2, NOLC1, NOSTRIN, NPAS3, NPTX1, NRF1, NRG4, NT5DC2, OPCML, OR10K1, PAFAH2, PARP12, PARVG, PCDH18, PCDHA1, PDE4DIP, PHF2, PITRM1, PLAC1, PLAC8L1, PLEKHH1, PLEKHM3, PLXNA4, PML, POMC, PPFIBP1, PPM1D, PPP2CA, PRKCZ, PROM1, PRX, RAB3GAP1, RABGAP1L, RALY, RANBP17, RELT, RFTN2, RHBDD1, RIMKLA, RNF103, RNPC3, RRN3, RSL1D1, RYR1, SDAD1, SEC24A, SEMA3D, SERINC3, SIAE, SKI, SLC25A38, SLC35F5, SLC43A1, SMAD2, SMG6, SMYD2, SNCG, SPATA7, SPHKAP, SRP72, STAB1, STC2, STK11IP, STXBP6, SYNJ2, TBXAS1, TCOF1, TH, TLX3, TMEM71, TNFRSF9, TNKS2, TP53BP1, TRA2B, TRAPPC8, TRMT61A, TRPM1, TVP23B, TXNRD2, UVRAG, VPS26B, VWC2, WASF3, WDR17, WDR62, WNK2, XPC, ZFAT, ZNF622, ZZEF1

Column: 427_2023_709_MOESM3_ESM.xlsx-ChEA_analysis-Unnamed_56
Genes (209): ABCB10, ACMSD, ACSF3, ACSS2, ADAMTSL3, ADRB2, AKAP1, ALDH16A1, ALDH18A1, AMACR, ANKRD50, ARB2A, ARHGAP26, ARID3B, ART3, ATL1, BAG5, BARD1, BCAP31, BMPR1B, BRAF, CACNA1C, CADM2, CAV1, CAV2, CBX2, CCDC70, CD27, CDRT4, CELA1, CETN3, CKB, CLK3, CNTN6, COL22A1, CPEB3, CROCC, CRYM, CUX2, CXCL10, CYB5R1, CYP1A1, CYP26A1, CYP27B1, DLGAP1, DMRT3, EEA1, EIF2S2, EPS15, ERBB4, EVC2, EYA1, FABP5, FAM114A2, FBN3, FBXL22, FBXO31, FGD6, FGF13, FGF18, FMO3, FSTL4, GABRA5, GALR1, GDNF, GGT7, GLRA1, GNG10, GNG4, GP2, GRHL3, GRIA1, HAS2, HIPK2, HMGA2, HOPX, HSPD1, HSPE1, IGF1, IGSF9B, INHBC, ISG15, ITGBL1, KIT, KITLG, KLHDC4, LIAS, LIN28B, LINGO2, LRP1B, LRRC32, LSM3, MAFK, MAOA, MAP3K1, MAPK10, MARK2, MARK3, MARVELD3, MBD2, MBP, MC1R, MC4R, MCF2, MERTK, METAP2, METTL8, MIER3, MIIP, MOB4, MRPL11, MSRB3, MYO15A, MYO9A, NCAPD3, NDUFB1, NEK4, NFKBIZ, NID2, NOL4, NPTX1, NR2F2, NRF1, NT5DC2, NTAN1, NTM, OMA1, OTOF, PAFAH2, PARP12, PCDH18, PDE4DIP, PDE7B, PHF2, PHF20, PITRM1, PLA2G2E, PLAC1, PLEKHH1, PLEKHM3, PLXNA4, PML, PPFIBP1, PPM1D, PPP2CA, PRKCZ, PROM1, PSMB7, PTPRR, PUSL1, RAB3GAP1, RABGAP1L, RALY, RBM11, RCSD1, REEP1, RELT, RHBDD1, RNF103, ROBO1, RSL1D1, SDAD1, SDK2, SEC24A, SEMA3D, SERINC3, SF3B1, SKI, SLC35F5, SLC41A2, SMAD2, SMG6, SMYD2, SOCS4, SPHKAP, SRP72, STK11IP, STXBP6, SURF2, SYNJ2, TAOK1, TBXAS1, TH, THBS2, TLX3, TMEM114, TMEM132D, TMEM71, TNFRSF9, TNKS2, TP53BP1, TRA2B, TRAPPC8, TRPM1, TRPV6, TTC21B, TTC39A, TVP23C, UBE2B, UBXN10, ULBP3, UVRAG, VWC2, WDR17, WNK2, ZFAT, ZNF286A, ZNF622, ZZEF1

Column: 427_2023_709_MOESM3_ESM.xlsx-ChEA_analysis-Unnamed_57
Genes (197): ABCA5, ABCB10, ACSF3, ADAMTS13, AK1, AKAP1, ALDH18A1, ANKRD50, ARID3B, ATL1, BARD1, BCAP31, BMPR1B, BTAF1, C8B, CACNA1C, CADM2, CAV1, CAV2, CBX2, CD27, CELA1, CENPM, CLK3, CNTN6, COL11A1, COL9A3, CPEB3, CRH, CROCC, CRYM, CUX2, CXCL10, CYB5R1, CYP1A1, CYP26A1, CYP27B1, DDC, DLGAP1, DMRT3, DNAJA1, DNAJB9, DTD1, EEA1, EIF2S2, EPS15, EVC2, EYA1, FABP5, FAF1, FAM114A2, FANCA, FANCB, FBXO31, FGD6, FGF18, FGFBP3, FMO3, FSTL4, GALR1, GCNT7, GDNF, GGT6, GGT7, GNG10, GNG4, GRHL3, HAS2, HIPK2, HMGA2, HPS5, HS3ST4, HSD3B7, HSPA13, HSPD1, HSPE1, IGF1, IGHMBP2, IGSF9B, IMMP2L, INHBC, ISG15, ITGBL1, JAM3, KITLG, KLF4, KLHDC4, KRIT1, LAMC3, LIN28B, LRIG3, LRP1B, LRRC36, LRRN3, LSM3, LYST, MAFK, MARK2, MARK3, MC1R, MC2R, MERTK, METAP2, MFAP3, MIER3, MIIP, MORC1, MRPL11, MSRB3, MTIF2, NCAPG, NID2, NIPBL, NKAIN2, NOCT, NPAS3, NR2F2, NRXN1, NTAN1, NTM, OMA1, OPCML, OTOF, PAFAH2, PARP12, PARVG, PDE4DIP, PDE7B, PDXDC1, PITRM1, PLA2G2E, PLAC1, PLEKHH1, PLEKHM3, PLXNA4, PML, POMC, PPFIBP1, PPP2CA, PRKAG1, PRKCZ, PROM1, PSMB7, PTPRS, RABGAP1L, RALY, RANBP17, REEP1, RELT, RET, RHBDD1, RNF103, ROBO1, RSL1D1, RSPO2, SDK2, SERINC3, SF3B1, SIAE, SKA2, SKI, SLC25A38, SLC41A2, SLC5A4, SLCO1A2, SMAD2, SMYD2, SPATA7, SPHKAP, STC2, STK11IP, STXBP6, SURF2, SYNJ2, SYNM, TBXAS1, TH, THBS2, TMEM132D, TNFRSF9, TNKS2, TP53BP1, TRA2B, TRMT61A, TRPV6, TTC21B, TTC39A, TUBGCP5, TYRP1, UBE2B, UBXN10, UVRAG, VWC2, WASF3, WNK2, XCR1, ZFAT
